Source: Rummagene, which extracts columns of genes from supplementary tables. Genes are given as human symbols even where the study used another organism, and not in the table's order.

Genes (15): IL27, IL3, IL10, IL15, IL4, IL22, IL7, IL6, IL31, IL2, IL5, IL13, IL17A, IL18, IL9
Column: 41598_2021_86836_MOESM1_ESM.docx-0-Interleukins
Caption: time interval from start of peg-IFN-α therapy to loss of HBsAg in responders was **2**  Supplementary Information

Genes (5): ANGPTL3, FGF19, FGF2, ANGPTL4, ANGPTL6
Column: 41598_2021_86836_MOESM1_ESM.docx-0-Growth_factors
Caption: time interval from start of peg-IFN-α therapy to loss of HBsAg in responders was **2**  Supplementary Information

Paper: PMC8018960
